Gene lists read by software from the paper's tables and supplementary files (Rummagene). Names were converted to human gene symbols, whatever the organism studied; row order is not kept.

Genes (30): TP53 ACVR2A STK11 MAP2K4 EP300 ATRX TGFBR2 ARID1A SMAD4 DAXX ATM SND1 SF3A1 APC BRAF HIF1A BRCA2 KRAS FAT4 PREX2 SMARCA4 ACVR1B CDKN2A MEN1 GNAS FAT1 PLXNB2 RNF43 CREBBP ARHGAP35
Column: mmc2.xlsx-Table_S2-Table_S2_Comparison_of_mutation_frequency_of_cancer_driver_genes_between_PCCLs_and_primary_pancreatic_tumor
Caption: pancreatic tumor samples from The Cancer Genome Atlas (TCGA) pancreatic cancer cohort5 (Figure 1A; **Table S2**)  Table S2. Comparison of mutation frequency of cancer driver genes between PCCLs and primary pancreatic tumor

Genes (185): DNAH8 USH2A DNAH9 LAMA1 VPS13A GARIN3 SLC12A1 RNF213 TPO PLXNA4 DSCAML1 IGFN1 ARID1A COL7A1 MT-ND1 TTN FN1 EXPH5 PCLO LTN1 ERCC2 BRD10 SPTA1 PCNT TNRC18 MUC17 SIPA1L2 WDFY3 HTT UNC13C FLG FANCM ANK3 HERC2 PDZRN3 OBSCN SCN5A CTNNA2 NEB SPEN LRRC37A2 CCDC88C KMT2E SPTBN1 DNAH11 NID2 AKAP9 MT-CO3 KMT2D MT-ND4 NCOA2 CDKN2A PRUNE2 AHDC1 RYR1 INHBA ATN1 UTRN ZNF598 MT-CO2 MT-ATP6 PCNX2 KMT2C PIEZO1 AHNAK2 TENM4 ABCA13 MUC4 MT-ND5 LCA5 AMER1 ICE1 ALMS1 MT-ND6 AREG TP53 PLXNB2 PEX2 LRP5 RYR2 FOXN3 BAZ2B RIMS2 SYNE2 MT-CO1 NAV2 BDP1 OR13J1 PLXNA2 VCAN TG COL27A1 HMCN1 GRID1 RYR3 ST18 RP1L1 MT-CYB LRRIQ1 PCSK5 FAT3 TUBA1A ZNF208 PLEC LAMA5 FMN2 ADGRV1 CSMD3 PWWP2A NLRP13 ZFHX3 MKI67 KRAS BOD1L1 DNAH2 PREX2 MCPH1 CDH23 EVC2 LRP2 DCHS2 EP300 SPTBN5 SHROOM1 CROCC EIF3C TPR ANXA8 NSD2 RNF43 FER1L6 KIF26B NRXN1 NCAM1 SMAD4 TTF1 ZNF141 SYNE1 MUC5B LRP1B MTRR PKHD1L1 PTPRS DNHD1 SVEP1 PCDHA13 PAPOLG GLI3 FBN1 DMBT1 NIPBL ADAMTS2 ZFHX4 APOB PKHD1 ARHGEF35 PRSS36 MDN1 TNS1 LRRK2 SCN10A BLTP1 ATM TCHH MECOM SCN9A RNF20 HERC1 ASPM FTMT LYST DST MUC16 ANKRD11 CHD7 MUC2 CNTNAP5 SPEF2 URB1 NBPF14 DNAH5 GOLGB1 MYO18B EPPK1 MT-ND2
Column: mmc7.xlsx-Table_S7-Supplemental_Table_S7_Associations_between_gene_mutations_and_anti-cancer_drug_sensitivity
Caption: Among all 61,789 gene-drug comparison pairs, 3,028 were found significantly associated (p < 0.05; **Table S7**)  Table S7. Associations between gene mutations and anti-cancer drug sensitivity

Genes (15): TSC1 GAPDH CDH3 SYK CLDN7 CDH1 FN1 CTNNA2 RAB25 FOXO3 TSC2 CTNNA1 CTNNA3 GATA3 RICTOR
Column: mmc4.xlsx-Table_S4-Supplemental_Table_S4_Correlations_between_differential_proteins_and_their_host_mRNAs
Caption: 4C. Among these differential proteins, 9 proteins exhibited significant correlations with their host mRNAs (**Table S4**)  Table S4. Correlations among differential proteins and their host mRNAs

Paper: PMC8408433
